Source: Rummagene, which extracts columns of genes from supplementary tables. Genes are given as human symbols even where the study used another organism, and not in the table's order.

Genes (6): IGF2BP3, IGF2BP1, IGF2BP2, YTHDF1, YTHDC1, METTL3
Column: main.nxml-Table_1-Unnamed_3

Paper: PMC10839442
